Paper: PMC11789585
Gene lists read by software from the paper's tables and supplementary files (Rummagene). Names were converted to human gene symbols, whatever the organism studied; row order is not kept.

Column: ADVS-12-2310266-s006.xlsx-DAVID-Unnamed_1
Genes (107): AHR, ARID5B, ARNT, ATF6, BACH1, BACH2, BPTF, CCDC6, CDC5L, CEBPA, CEBPB, CREB1, DDIT3, EGR1, EGR2, EGR3, EGR4, ELK1, EN1, FOXA2, FOXC1, FOXD1, FOXD3, FOXF2, FOXI1, FOXJ2, FOXL1, FOXO1, FOXO3, FOXO4, FOXQ1, GATA1, GATA2, GATA3, GATA6, GFI1, GTF3A, HLF, HMX1, HNF1A, HNF4A, HOXA3, HSF1, HSF2, IKZF1, IRF1, IRF2, IRF7, JUN, KLF12, LHX3, MAX, MECOM, MEF2A, MEIS1, MSX1, MYB, MYCN, MYOD1, MZF1, NF1, NFE2, NFE2L1, NFIL3, NKX3-1, NR6A1, PATZ1, PAX2, PAX3, PAX4, PAX5, PAX6, PBX1, PLXNA2, POU3F2, POU6F1, PPARA, PPARG, REPIN1, REST, RFX1, RREB1, RUNX1, SOAT1, SOX5, SOX9, SP1, SPZ1, SREBF1, SRF, SRY, STAT1, STAT3, STAT5A, STAT5B, TBP, TCF3, TLX2, TP53, VSX2, XBP1, YY1, ZBTB6, ZEB1, ZIC1, ZIC2, ZIC3

Column: ADVS-12-2310266-s006.xlsx-knock_TF-Table_S4_predicted_transcription_factor_based_on_the_up-regulated_genes_of_pulmonary_neutrophils_in_stressed_mouse
Genes (252): AGO1, AHR, AR, ARID1A, ARID1B, ARID3A, ARNT, ATF3, ATM, BACH1, BCL11A, BCLAF1, BHLHE40, BRCA1, BRD4, CBFB, CCAR2, CDAN1, CDX2, CEBPD, CEBPZ, CHD1, CHD2, CITED2, CREB1, CTBP1, CTCF, DLX1, DPF2, DROSHA, E2F4, E2F6, EGR2, EGR3, EHF, ELK3, ERF, ERG, ESR1, ESR2, ESRRG, ETS1, ETS2, ETV1, ETV4, ETV5, EWSR1, FIP1L1, FLI1, FOS, FOSL1, FOXC2, FOXK2, FOXM1, FOXO1, FOXP1, FUS, GABPA, GATA1, GATA2, GLI2, GRHL2, GRHL3, GTF2F1, HDAC8, HDGF, HIC1, HIF1A, HINFP, HMBOX1, HMGA1, HMGN1, HMGN2, HMGN3, HNF1B, HNF4G, HNRNPH1, HNRNPK, HNRNPL, HNRNPLL, HNRNPUL1, HOXA1, HOXA5, HOXB7, HOXB9, HOXC6, HSF1, ID1, IKZF1, ILF2, ILF3, IRX1, JUND, KAT2B, KLF2, KLF7, KLF9, LDB1, LIN28A, LIN28B, LMNA, LMNB1, LMNB2, MAF1, MAFG, MAFK, MAX, MAZ, MEF2A, MEIS2, MITF, MSX1, MXD3, MXI1, MYB, MYBL2, MYC, MYT1L, NANOG, NFATC1, NFE2L1, NFYA, NFYB, NKX2-1, NONO, NR2C2, NR2E1, NR2F2, NR3C1, NR4A1, NR5A2, NRF1, NSD2, OTX2, OVOL2, PAX2, PAX3, PCBP1, PCBP2, PITX2, POLR2G, POLR3A, POSTN, POU5F1, PRDM14, PRPF4, PSIP1, PTBP1, PTEN, RAD21, RARA, RBBP7, RBFOX2, RBM14, RBM15, RBM17, RBM22, RBM25, RBM34, RBM39, RCOR1, RELA, RELB, REST, RFX5, RNF2, RUNX1, SAFB, SAFB2, SETDB1, SF1, SIX5, SMAD2, SMAD3, SMAD4, SMAD5, SMARCA4, SNAI1, SNAI2, SNRNP70, SNW1, SOX17, SOX4, SOX7, SOX9, SP1, SP100, SP2, SP3, SPDEF, SRF, SRSF3, SRSF4, SRSF7, SRSF9, SSB, STAT1, STAT2, STAT5A, STAT6, SUB1, SYNCRIP, TAF15, TAL1, TARDBP, TBL1XR1, TCF3, TCP1, TEAD2, TEAD4, TFDP1, THAP1, TLE2, TP53, TP63, TRIM28, TWIST1, U2AF1, U2AF2, UBTF, USF1, USF2, VEZF1, WT1, XBP1, XRCC5, YBX1, YBX3, YY1, YY2, ZBTB33, ZC3H11A, ZEB1, ZEB2, ZFX, ZIC5, ZMIZ1, ZNF100, ZNF143, ZNF180, ZNF24, ZNF25, ZNF254, ZNF384, ZNF395, ZNF43, ZNF431, ZNF622, ZNF665, ZNF708, ZNF85, ZNF91
